Paper: PMC5225230
Source: Rummagene, which extracts columns of genes from supplementary tables. Genes are given as human symbols even where the study used another organism, and not in the table's order.

Column: 11010_2016_Article_2862.nxml--Gene_symbol
Caption: Statistical significance of differences was assessed by one-way ANOVA followed by Tukey–Kramer post-test (Table **8**)  Validation of selected microarray-based genes expression data by real-time quantitative PCRType of cellsTransfected vectorTreatmentGeneCYP1A1GSTA2SERPINB2SLC7A5SLC14A1CCNE2TIPARPSTC2SCG5TMEM156AhR
Genes (20): PLAC8, RDH5, SEMA3C, GSTA1, ABCD2, PKP2, CCN2, AKR1B10, LIFR, SPP1, CALCR, RIPOR2, MCF2, KCNB1, PPL, CYP3A4, CYP4F3, PDZK1, GSTA2, SLC38A4

Column: 11010_2016_Article_2862.nxml--Unnamed_0
Genes (10): SLC14A1, CCNE2, CYP1A1, SERPINB2, TIPARP, GSTA2, TMEM156, SLC7A5, STC2, SCG5

Column: 11010_2016_2862_MOESM1_ESM.xlsx-u1_5fold-Gene_Symbol
Caption: Supplementary material 1 (XLSX 32272 kb)
Genes (635): CBFB, WDR76, PTX3, MN1, RECQL, SMC3, ERCC6L, SERPINB7, FAM107B, TRIM16, BLZF1, ZMPSTE24, CCK, RFC5, TAC1, TMPO, RNF138, TAP2, RRM2, PLAUR, TGFA, SYNCRIP, GRAMD2B, FN3KRP, HAUS3, WARS1, STC2, DDX31, RAD51, CREB5, FCMR, BET1, SLC7A11, RUNDC3B, STX2, ALDH3A1, SPDL1, IFRD1, ATF3, ERI2, KCTD9, SHISA2, ELOVL2, LAMP3, HACE1, ORC1, PLA2G4A, PSMA1, CEP290, JPH1, B3GNT5, TRMT13, CDC7, SLC7A5, TMEM68, HSP90AA1, ADAM12, ULBP2, RAP2A, FRMD6, NT5E, EXOSC8, DOCK7, MTHFD1L, HELLS, KLHL5, DUSP6, RIF1, DYRK3, ABR, PITHD1, SERPINE1, NR3C1, DCLK1, BTBD10, RBM24, MMS22L, SSH1, PHLDA2, NOC3L, BCAP29, CYP1A1, CNTLN, RFC4, APPL1, RB1, NQO1, FBXO5, RRM1, SRD5A1, RASD1, SH3KBP1, POLA2, PLK4, ATP11A, NMI, IL17RB, DSN1, UPP1, CD44, NUP58, AREG, GCLM, ZSCAN12, ANGPTL4, SLC1A5, KDELR3, PKN2, TMEM38B, E2F7, ZEB2, TEX30, WDR1, TMEM156, SERPINB2, MEAK7, CIP2A, DHFR, TPM3, ZNF681, SH2B3, DUSP3, PDP1, PSIP1, APCDD1L, PMAIP1, POLR2C, PRKD3, NEK2, KLF6, IRAK2, RBBP8, CSE1L, DCLRE1B, SLC38A1, MAGOHB, CEBPG, LAMA1, HIPK2, FIGNL1, CHAC2, NUF2, DNAJB4, ABL2, HECW2, BORA, IFI44, DLG1, RPGR, ELOVL6, KLHL42, GIPC2, GPR137C, FAM161A, RGCC, MAGOH, SANBR, TIPIN, PHLDA1, SUV39H2, MCCC1, TIPARP, NET1, SLF1, RPA2, SMC1A, HMGA1, CDC42BPA, KIAA0930, DBF4, TMOD3, MIS12, PRNP, PLEK2, PLPP5, PAQR5, LRRCC1, FNIP2, MGLL, HSPH1, GINS2, TMA16, AHI1, EED, ZBTB35, SVIL, SAE1, TWF1, MCM2, PRPF4, CDCA7, EML1, KPNB1, MND1, CAB39, MSH2, REEP1, SAMD9L, SUPT3H, TMEM170A, RAB23, FIRRM, EREG, MASTL, GINS3, ATAD2, C9orf40, WNT7B, LPCAT1, GLA, RAD1, ORC5, CCSER2, SFN, CHEK1, CYP19A1, PRXL2C, GXYLT1, NEK6, NRCAM, SGPP1, PAPPA, CDK5RAP2, VEGFA, EPC1, UBASH3B, HSD17B2, DEK, CAPZA1, HMGA2, JUN, UACA, FGF5, ZNF638, FANCL, ANKRD13C, FAM111A, IL15, UGCG, DDX3X, POLD3, FOXQ1, PRDM5, PTGS2, GART, ZNF232, LNPK, CASP3, CEP41, PRIM2, TNFRSF12A, IGFBP1, SASS6, CKLF, AMPD3, IL15RA, STAG1, GNA13, CCNE1, PTAR1, RAD18, UNKL, FOSL1, NCOA7, ABRACL, MTCL1, CLASP2, RMI2, PGM3, GALNT5, DDX39A, NUP85, CASP8AP2, CDCP1, TRIP13, SLC7A1, CCNL1, BMPER, HMGB1, QNG1, ITGA2, PTPRJ, RFC2, EGFR, SRXN1, CEP135, PKNOX1, DNAJB9, MRPS6, SCG5, LACC1, FZD7, CCDC34, PGM2L1, HNRNPDL, SPTY2D1, IER3, TMEM138, FANCD2, RPS6KC1, FKBP14, GABPB1, DSCC1, C12orf75, ZFAND2A, CREM, RRAD, SLC25A24, BRI3BP, HDAC9, CKAP2L, CENPI, SDR16C5, SGTB, CDC14B, FANCB, ARL6, MAD2L1, CSGALNACT2, CTH, MSH6, ETV5, MRE11, CDCA2, ZNF267, ARL6IP6, RUNX2, HAUS2, DNAJC10, AGTR1, ABCG2, TCF19, PARP2, PSMC3IP, CBR3, DTWD1, KLF4, MCM3, SKA1, ZNF138, NSD2, PLXNC1, LTV1, SACS, TNFAIP3, XBP1, MAP2K4, RNASEH2A, MCM8, NTF3, C10orf90, NEIL3, FTSJ1, ESCO2, EXOSC9, CAMK2N1, CLDN1, TRIM36, CLGN, GINS4, MAFF, CDCA4, UHRF1, PCLAF, SOWAHC, HSPA13, C18orf54, LRRC49, KIFC3, RCN1, NKD2, FAM169A, GBP1, GEN1, DDIAS, CENPN, USP37, MIS18A, ACSL5, BRCA1, CDT1, DNAJC9, SPRY2, LHFPL2, GCLC, FGFR3, PNMA2, ETS1, CHAF1B, CDC25A, MBOAT1, RFC3, CXCL8, USP14, MCM4, PLS1, VTA1, TPR, CMSS1, POLE2, BEND3, MCM6, ZC2HC1A, RAB27B, GLO1, FAM111B, UCHL3, KATNAL1, DTNA, CYP1B1, CENPU, STIL, PTHLH, POPDC3, SNRNP48, AMIGO2, LYAR, SLF2, TFAP2A, GALE, FEN1, MPHOSPH6, MELK, ABHD5, CENPH, CRLF3, SLC14A1, BRCA2, HMOX1, MSANTD3, SLC6A6, TFDP1, CTPS1, DCK, CCL2, EEF1E1, NEDD1, TCF7, TRIB3, NUP205, HK2, LRP12, OSGIN1, PACRGL, TPM4, CCNE2, ROCK2, UBA6, OAS3, VRK1, PARPBP, FHDC1, OSBPL8, BAZ1A, SMAGP, EZH2, AADAT, METTL3, CD55, TRIM55, MLPH, DCTN4, FANCM, EIF2B1, AFP, ZNF100, RASA1, ASPH, TTL, POSTN, TPRA1, PRIM1, HAUS6, DNMT1, MYBL1, SGMS2, CCT2, HAT1, ZIC2, CSNK1A1, EMP1, CDCA7L, ZCCHC2, PMS1, TOPBP1, CCDC15, PID1, CCP110, PSAT1, SHTN1, ZNF367, SERPINB8, ASF1B, RMI1, TCEA1, USP1, NEDD4, E2F8, SLBP, GLOD4, SEC24D, GPT2, ARL4C, DNA2, MAP4K5, RUNX1, GPAM, MAPK6, RAPH1, E2F1, ADORA2B, KNTC1, ZWILCH, CD83, JARID2, CACYBP, DHX9, SLC22A4, HJURP, SKA3, SLC41A2, F3, ORC6, F2RL1, ARHGAP11A, S100A16, SPAG1, TAF1A, PXK, GNPNAT1, SELENOI, FERRY3, SYNJ2, ANXA10, PFKP, ARMC9, RAD51AP1, AP1S2, MPDU1, NCEH1, KLHL23, RIBC2, SFR1, MANEA, DNMBP, HAUS1, CDC6, HKDC1, HTRA2, NES, PAPOLA, SMS, TFPI2, KCNK2, UGDH, DDX60, ASNS, AMD1, SLC3A2, CYB561A3, DUSP5, EIF4EBP1, MYOF, RFWD3, CDC45, MCUB, EIF5, LIN9, SHMT2, WDHD1, UBL3, HSDL1, PORCN, SQSTM1, C6orf141, KIF14, NFE2L2, MKI67, UBXN2A, SLC37A2, ABCE1, DCLRE1C, CENPK, RAC2, NCAPG, MB21D2, RAI14, TLCD3A, DNTTIP2, FANCI, LRP8, LPXN, LIN54, CCL20, IGF2BP3, GBP3, MCM7, KYNU, METTL4, SVIP, RIMS3, RAB27A, DNER, SOCS2, CORO1C, NUP50, DTL, CARD10, KIAA1586, TENT5C, NCF2, ECT2, ANKRD12, NEMP1, MNS1, RAD54B, FCHO2, CDC16, LMNB1, BLM, PLRG1, TMTC3, AFG2A, IL6ST, DOCK10, ALDH1A3, STIP1, NOP56, ABHD3, C5orf34, SSR3, EXO1, BRIX1, CHRNA5, MCM10

Column: 11010_2016_2862_MOESM1_ESM.xlsx-d1_5fold-Gene_Symbol
Caption: Supplementary material 1 (XLSX 32272 kb)
Genes (229): IER3, HSPA8, BMPER, PHGDH, RAB32, AMIGO2, GDF15, SOWAHC, STC2, CYP1B1, KYNU, MAF, SH3BP4, PID1, CDCA7, SSH1, SPTBN1, SPRED2, ICAM1, CHAF1A, DHRS3, RUNX1, MB21D2, ATP11A, PXK, FOS, SLC9B2, CXCL2, TNFAIP3, MCM2, NSUN5, DLG1, ANXA3, HSPH1, BOK, HMGA2, MTHFD1L, KANK1, MLPH, LHFPL2, ZIC2, IL1B, KIFC3, HIPK2, NKD2, VEGFA, RFC4, EGFR, FOXQ1, SLC14A1, FHL1, CDCP1, ATF3, MMP14, ETV5, WDR77, CCDC86, ANGPTL4, HES1, WARS1, CCNE1, TPRA1, ADORA2B, RPS14, AFAP1L1, TRIO, CDC25A, DRAP1, KIAA1671, SMS, ABRACL, TNS3, LIPG, IGFBP1, IRAK2, FBLIM1, CPNE2, DSCC1, NLRC5, PPP1R15A, RRP12, CCL20, KLF6, RUNX2, TMEM51, BOD1, CTH, MN1, PAPPA, LAMA1, SERPINB2, BID, STK10, PFKP, CHEK1, RBPMS, ACTN1, RAP1GAP, PAQR5, UBASH3B, SLC7A5, GPRC5A, FHDC1, RAB3IL1, CD44, SUSD1, SHMT2, FAM107B, ZFP36L1, LACC1, E2F7, PHLDA2, UPP1, CCK, GCKR, MPHOSPH6, PTPRE, HSD17B2, DGKD, IRF1, AGPAT4, SLC7A1, AMPD3, ANKRD13C, CORO1C, GINS2, MTCL1, JUN, TIPIN, CCL2, FOXF1, SLC22A23, PMEPA1, RMI2, TRAF3, ABCG2, UGCG, NRBP1, SLC37A2, PKDCC, SLC22A4, EDF1, HDAC9, TRIM16, ABL2, SPRED1, UHRF1, STBD1, LAMP3, ZNF367, BCOR, PLEKHF1, TAC1, DTNA, RAC2, KIAA0930, ARMC9, PSAT1, IRS2, SH2B3, IRAK1, PATL1, BCL3, SLC7A11, RAPH1, TIPARP, MBP, DNMBP, ABTB2, ARL4C, ALPK2, SYNJ2, CDC6, PHLDA1, RRAD, SLC3A2, GIPC2, ALDH1A3, HECW2, NEK6, SLC12A7, METTL3, HMOX1, APCDD1L, TBL1X, CAMK2N1, ADCY9, FAM180A, FNIP2, NR2C2AP, HSDL1, VWCE, TMEM156, MCM6, VDR, HK2, CPT1A, ASNS, ABR, CCND1, MCM4, MGLL, CARD10, MYADM, PTX3, SPEN, SCG5, RFPL4A, TRAF3IP2, DTL, RPL34, WNT7B, RAD18, NUP50, CXCL8, SVIL, TANGO2, SAMD4A, CYP1A1, KLHL5, PNPLA3, MCM10, AGAP1, LMCD1, SLC43A3, ETS2, PPRC1, NTF3, CREB5

Column: 11010_2016_2862_MOESM1_ESM.xlsx-u1_5fold--Gene_Symbol
Caption: Supplementary material 1 (XLSX 32272 kb)
Genes (550): GRAMD1A, FBXO32, ABI3BP, FBXL15, FRAT2, NPR3, MEGF8, VSIR, PBX1, CCDC85A, PRSS23, AMOTL2, CEL, FSD1, CYCS, DCAF11, ATP1B1, MAP1B, ACY1, RANBP3L, COL21A1, TMEM100, CLTCL1, GSTA2, FGG, GJA1, PHLDB2, KIF26B, CHMP1B, OGDHL, FGFR2, DIO2, LIFR, SLC16A12, IHH, ADGRV1, EDNRB, RIPOR2, TOB1, H6PD, REG1A, TRMT9B, KDR, TP53INP2, GPM6A, CHST9, GPM6B, SLC67A1, RNF44, ZNF44, ALDOC, ARG2, LIMK2, FRAS1, SHROOM3, TXNIP, DACH1, ANGPT1, FASN, MTARC2, MAGI2, ZNF467, TGFBR3, PCDHB13, RSPO2, TNFRSF21, PTCH1, FSTL1, BTD, ABTB3, IP6K3, F5, FAXDC2, NUAK1, DACH2, OR4N2, ARHGAP44, TRDN, SYT13, DTX4, PPP1R16A, HMGN3, SLC40A1, MPPE1, PPFIBP2, RECK, LIAT1, CHI3L2, FGB, CDKN2B, PKP2, PITX2, HSPG2, PCDHB7, GNG7, THBS2, TIPE1, EYA4, ABAT, MMACHC, SLC7A2, ARRDC2, DKK1, LPIN1, CHST11, SOX6, TUBA3E, RGS2, PLCL1, KCNMB4, SIK2, ACSF2, PDE1A, DGLUCY, ALDH1L1, PDGFD, RAB26, DOCK4, KLF15, CITED2, TEF, PDE8B, FMO5, PRICKLE1, GALT, IFIT1, COQ9, KIAA0040, LY6E, ZNF219, FST, PDXK, SATB1, PPTC7, CYP4B1, LPIN2, RNF207, GALNT15, WASF3, STK39, SFRP4, NFIA, FLRT3, ST3GAL6, CYP3A5, LYPD1, OSBPL1A, SOX9, SLC7A7, ADHFE1, CCN2, MYOCD, CLU, SPOCK3, TMPRSS4, FRK, ADSS1, GYS1, INHBB, DAPK1, SMYD3, DSEL, NUDT10, PLXNA2, CPED1, TSPYL2, ETV1, DDO, CCN5, LAMB2, MTMR10, YPEL3, ZNF442, ALAD, ACADL, ALPP, RORB, EPYC, CEMIP2, ANOS1, STAT2, GXYLT2, SLC25A20, TUBA3D, ANPEP, LPIN3, AGT, DAB2, PPP1R3C, PCDHB10, GPC4, SLC27A2, GOT1, CALCR, HSF1, ADM, CUX2, MKNK2, CISH, CXCL13, ABHD14B, CCDC69, KLF9, ZNF385B, PPARGC1A, GATM, KCNT2, SLC25A11, PIK3R1, SFXN4, SORL1, LAMB1, PCDH10, LGALS8, AKR1D1, PCDH9, GSE1, CA2, DDB1, ITGA10, SELENBP1, TMEM38A, ADGRD1, FKBP5, RILP, ALDH6A1, ACO2, PAIP2B, FABP4, PRODH, FHIT, MYLK3, SAMSN1, GPD1, TMT1A, CYGB, MGP, MAOA, PDE5A, TMEM139, PLAC8, COL4A6, ZNF564, LIN7B, SLIT2, PAPLN, GFRA1, GMPR, SCNN1A, CLEC3B, PDGFC, AFF2, SELENOP, VWDE, SLC22A3, HNMT, MAFB, ACSM5, CYP27A1, IL21R, LRRC1, ABCD2, ALB, THRA, ANKRD2, CYP4F22, ITPR1, SEMA3E, SOCS3, RBMS3, ELAVL2, DUSP23, TRIB2, YPEL2, PDZK1IP1, RGS7BP, DHRS9, RAI2, VGLL3, LAMA2, ARAP1, SGK1, PAPSS2, HOPX, ETNK2, IL7R, NFE2L1, KCNE3, PRX, FGA, APOE, TRNP1, DIP2C, BCL6, OSBPL5, PIM3, COL8A1, NUDT16, STAC2, KLHL24, A2M, FXYD3, EFNA1, VPS36, LDHD, HYAL1, FAM13A, EFEMP1, COL4A4, ZFP36L2, SERPINA5, CPN2, MLIP, SEMA4B, BRINP3, RETREG1, SEMA6D, EBF1, QKI, FOXO1, TNC, KRT19, PTPRQ, KLHDC2, RORC, DNAJC4, ADGRF5, CDH1, TBC1D2, ADA, SUSD2, NAT2, WWC1, PDE6A, DDR1, CACNB2, HMCN1, CA9, DGAT2, AXIN2, PLCXD3, TNFRSF11B, NCOR2, PKIG, IRX3, CAPSL, MTFR1L, PLIN4, NFYB, SLC2A12, SORT1, WNT5A, STC1, ARID5B, MYBPC1, CPEB3, ACACB, UQCRB, CLK4, CADPS2, GGT5, PTPRG, APOB, SSBP3, COQ10A, FOXO3, ALOX5AP, SESN3, ROM1, SMAD6, GSTA1, PIK3IP1, COL11A1, TBC1D2B, RFTN1, ACSS3, MEF2D, RASSF4, LRG1, NCOA1, MME, KCNB1, MXD4, KITLG, TWIST1, REPS2, GPC6, YIPF3, SLC38A4, PCNX2, SEMA3A, ABLIM2, PRKG1, ADRA1A, DPP4, MAP3K5, TAFA2, PARP10, PPL, P3H2, OMD, GFOD1, EPHA3, DUSP10, MMP7, ACBD7, SLC41A1, DENND2B, PCDHB14, SLC41A3, ADARB1, SAA2, KLHDC7A, GASK1B, SH3PXD2A, VEPH1, LY6D, MDH2, ALDH1A1, APBB2, OBSL1, SYNPO, EPHX2, KRT4, WNT11, SPINK13, COL4A5, CALCOCO2, ADCY8, FZD5, PCDH18, NABP1, ITPR2, ARHGEF3, TENM2, DNAJC15, USP2, SORBS1, TNS2, ROR2, CEP70, NR2F6, ACSS2, FMO3, SPARC, ANKH, PALMD, CNN2, PPBP, DUSP9, NDST4, NR3C2, GPR12, PPP1R3B, GREB1, HOGA1, COL5A2, AGFG2, CCDC152, GYG2, LBP, AASS, TTR, REPIN1, TTC39C, PLXDC2, NKAIN2, DEFB1, SAA4, CCDC80, RDH5, DSE, TNFSF10, PCOLCE, MCF2, USP53, LYNX1, IL1R2, TUFT1, SAMD5, CFI, HPD, FOLR1, RHOBTB3, BCHE, C1orf198, ELMO1, STARD5, H2BC21, SLC25A23, ART3, HYKK, CIDEC, HSPB3, MITF, PWWP3B, EPHA4, CD14, CNKSR2, MAP7D2, RPS6KA5, RASL11A, ZBED3, KCTD8, S100A8, NDRG2, MMP28, NRXN3, SYNJ2BP, DAAM2, ESRRA, KCNJ16, HEXIM1, ALDH4A1, ALDH3B1, IGFBP5, HP, SERPING1, MAOB, NAA11, GLUL, SERPINA3, SOX4, SERPINB9, CTIF, TMEM37, PFKM, SMARCD2, SETMAR, BDNF, SLC6A8, OLFML3, CRYAB, CD1D, S100A4, LAIR1, PODNL1, S1PR1, CD24, RHOU, STEAP3, H2AC11, TRIM6, ORAI3, GHR, SYTL1, PTGER4, BMP4, ECM2, LAMA5

Column: 11010_2016_2862_MOESM1_ESM.xlsx-u1_5fold--Unnamed_10; 11010_2016_2862_MOESM1_ESM.xlsx-Arkusz1-undiff
Caption: Supplementary material 1 (XLSX 32272 kb)
Genes (246): SLC25A11, TRIM6, SAMD5, CYP4B1, WASF3, BDNF, ARG2, RHOU, QKI, DUSP10, COL8A1, ANOS1, DIP2C, HSPB3, TMEM37, OSBPL1A, EBF1, TMEM139, DUSP23, PPARGC1A, ACSS3, ADSS1, GASK1B, FMO3, GFOD1, PDZK1IP1, TRNP1, SGK1, PRICKLE1, GFRA1, VSIR, FHIT, BRINP3, FSTL1, DGAT2, CIDEC, KCNMB4, SLC22A3, FOXO1, RIPOR2, MMP28, AXIN2, SEMA3A, MTMR10, CFI, MTFR1L, SLC7A7, KCTD8, LPIN2, AMOTL2, NAT2, S100A4, PPFIBP2, NFYB, NABP1, TUFT1, PPP1R3B, CLEC3B, STC1, KIAA0040, PRODH, HOGA1, SH3PXD2A, SLC40A1, SAA2, NR3C2, IFIT1, NRXN3, PTCH1, ABLIM2, RILP, SORT1, TMEM100, CYP3A5, FABP4, PIM3, PPL, IP6K3, ARHGAP44, KLHDC2, GPD1, DAPK1, CEMIP2, GMPR, ALDH3B1, KCNB1, SMAD6, TBC1D2, PDE8B, MAOA, ROR2, SAA4, TEF, DNAJC15, ABI3BP, DTX4, GPM6A, CD14, MME, AGFG2, THBS2, DHRS9, MAGI2, PTPRQ, WNT5A, GGT5, CISH, PHLDB2, ALPP, TUBA3E, PALMD, CAPSL, FGG, DPP4, SEMA3E, PDE5A, CCN5, C1orf198, YPEL2, ADCY8, ALDH1L1, NR2F6, KLF15, GHR, COQ9, YPEL3, ADM, LRRC1, DKK1, PIK3R1, ADGRF5, RBMS3, CRYAB, FXYD3, USP53, CCN2, FRAS1, KLHL24, GALNT15, CALCR, PDE1A, PLIN4, LRG1, SELENOP, VGLL3, PPTC7, CACNB2, ALDOC, FGB, NFE2L1, CCDC69, BCHE, PLCL1, CPED1, GALT, MCF2, PPBP, ANKRD2, LIN7B, LPIN1, DAB2, TUBA3D, ABTB3, HNMT, NUAK1, SETMAR, KDR, CTIF, SORBS1, GYG2, EPHX2, PKP2, TGFBR3, SERPING1, PAPSS2, MYLK3, RSPO2, ACSF2, RECK, GJA1, APOE, KRT4, LGALS8, CCDC85A, NAA11, IL7R, OGDHL, TNFRSF11B, APBB2, ADARB1, PCDH18, SHROOM3, PWWP3B, ECM2, PAPLN, GATM, NUDT16, TNFRSF21, RASSF4, LAMA5, PTPRG, ARRDC2, MLIP, ARHGEF3, CADPS2, PDGFC, RDH5, KCNT2, TRMT9B, FLRT3, PLCXD3, ABCD2, NPR3, ART3, SOX4, PLXDC2, ST3GAL6, KRT19, UQCRB, DGLUCY, PLXNA2, WWC1, USP2, ALDH1A1, DAAM2, CITED2, NFIA, EFNA1, CCDC152, MITF, NCOA1, RAI2, RFTN1, RHOBTB3, CLU, FGA, FGFR2, MGP, ACSS2, ESRRA, ELAVL2, PPP1R16A, RETREG1, FOXO3, EFEMP1, PAIP2B

Column: 11010_2016_2862_MOESM1_ESM.xlsx-u1_5fold--Unnamed_12
Caption: Supplementary material 1 (XLSX 32272 kb)
Genes (246): REPIN1, ACACB, CEL, LDHD, LYPD1, EYA4, GREB1, PODNL1, LAIR1, ALDH6A1, TAFA2, NKAIN2, YIPF3, DDR1, TMPRSS4, OR4N2, DDO, THRA, SLIT2, SERPINB9, ADA, LBP, MAFB, SUSD2, SSBP3, RORB, SLC67A1, LIAT1, WNT11, TRDN, BCL6, MAOB, CYCS, PCDH10, EPHA4, CHST9, PDXK, PCDH9, ALOX5AP, H2AC11, BTD, LAMB2, REG1A, COL5A2, ELMO1, CHST11, KITLG, CD24, SLC2A12, ACSM5, CA9, SCNN1A, CD1D, CDKN2B, FOLR1, GOT1, ANKH, GPC6, MEGF8, SMARCD2, SEMA4B, HYAL1, ZNF564, SIK2, VWDE, PFKM, CCDC80, MXD4, SLC7A2, CPEB3, LAMA2, GNG7, GPC4, LIMK2, ITPR1, CLK4, HSPG2, KLHDC7A, PCOLCE, F5, MEF2D, ACADL, MTARC2, DCAF11, LPIN3, MAP3K5, CUX2, CNKSR2, GSE1, LY6D, LY6E, SOX9, HSF1, EDNRB, PCDHB13, RNF207, VEPH1, ADRA1A, FZD5, CLTCL1, STAT2, SYT13, OBSL1, SLC16A12, TIPE1, FRK, TRIB2, RPS6KA5, SFXN4, SPARC, ORAI3, ARAP1, DACH2, IL21R, DDB1, TOB1, MAP7D2, ZNF442, PCDHB14, CYP27A1, SEMA6D, DUSP9, LAMB1, COL4A6, HYKK, REPS2, ZNF44, ROM1, ALAD, SFRP4, CHI3L2, SLC41A1, TBC1D2B, IHH, SERPINA3, HEXIM1, CALCOCO2, KIF26B, SYTL1, FKBP5, CEP70, BMP4, ZFP36L2, MAP1B, KCNE3, IRX3, CHMP1B, DEFB1, CNN2, ACO2, PCDHB10, TTR, DSE, ZNF219, RORC, HMGN3, TWIST1, STK39, ATP1B1, DENND2B, RASL11A, PRX, PCDHB7, PDE6A, ADHFE1, STARD5, FASN, AKR1D1, SORL1, MYOCD, SOX6, CPN2, ARID5B, PKIG, LYNX1, GYS1, FBXL15, AGT, RNF44, FMO5, RGS2, P3H2, AFF2, ZNF385B, PRSS23, ACY1, ADGRD1, TNFSF10, SPINK13, KLF9, H6PD, SOCS3, TMEM38A, DOCK4, S100A8, SLC41A3, ABHD14B, INHBB, FSD1, CA2, GXYLT2, GLUL, CYGB, VPS36, TTC39C, SYNPO, DNAJC4, ALDH4A1, SLC6A8, ZBED3, MYBPC1, GPR12, ANPEP, RAB26, MPPE1, RGS7BP, APOB, MMP7, PARP10, NCOR2, FST, PBX1, NDRG2, SATB1, DIO2, TNC, CDH1, SLC27A2, FAXDC2, COL21A1, MMACHC, SLC25A20, SPOCK3, FRAT2, ACBD7, TXNIP, SLC25A23, COQ10A, ITPR2, PCNX2, MKNK2, SMYD3, SYNJ2BP, COL4A5, DSEL, MDH2

Column: 11010_2016_2862_MOESM1_ESM.xlsx-d1_5fold--Gene_Symbol
Caption: Supplementary material 1 (XLSX 32272 kb)
Genes (437): ESRRG, MTMR10, PLAC8, BKGD, SNAP23, MAP2, SLC29A3, DEFB1, TM7SF2, MPPE1, CEP70, ALAD, SLC16A12, TDO2, LANCL1, TLCD5, HPGD, TNS2, EDNRB, ST3GAL6, WNT5A, PIK3IP1, IL18, KLHL4, ETAA1, FBXL3, PDGFD, SPC24, GFRA1, LYRM7, CFH, GREB1, USP2, PCDH18, DSEL, MEGF9, KIF23, LAMB1, HMGB2, LDHD, SERPINA3, PLCL1, PCSK6, TAFA2, ATP5MC3, KRT19, RETREG1, ACADM, DMGDH, ECM2, PPP1R16A, PIM3, TXNIP, PPP1R3C, SLC60A1, MKI67, GJA1, HMMR, MCF2, ABAT, REPS2, BCLAF1, GLRX, LIFR, KIAA0040, APMAP, F5, LRRCC1, MMUT, CIDEC, PEG10, STAC2, ADSS1, TBC1D8B, AKR1B10, EYA4, TMEM106B, NTM, ITGB8, PPL, CDH19, GPR155, FGA, ETNK2, NRXN3, CRYAB, DLGAP5, ITPKC, ETFRF1, FABP4, MBNL2, KDR, HPSE, SELENBP1, MYLK3, HBG1, LYPD1, PTGR2, EPHA3, AASS, TMEM144, DDR1, KITLG, NUDT16, PCDH9, VEPH1, EMP2, DCN, SPC25, PRKAR2B, KIF20A, CCDC69, BBS12, THBS1, CEMIP2, MANEA, PLA2G12A, FKBP5, TCAF1, SGO2, LEAP2, CENPA, SLC40A1, NUDT10, PDGFRL, GTF2H3, CUX2, ARHGAP29, ADRA1A, TRMT9B, KCNJ2, PRRG1, ARL4A, DCAF11, RHOBTB3, RASSF4, ACADSB, DYNC2H1, PGAP1, ARG2, HOGA1, SERPINA5, NUSAP1, PBK, BCHE, FMO3, ITGAV, TPST1, BCCIP, TSPAN13, TOP2A, BIRC3, STC1, ZFP36L2, MLIP, HYAL1, PLIN1, RAB17, PIP4P2, CDKN2C, CHSY3, ANK3, ELAVL2, FLRT3, SMAD6, MAP7D2, FGB, TRNP1, CDC20, IP6K3, CCNG2, S1PR1, ALDH7A1, NDST4, TOB1, ITGA10, TENM2, IFT80, CCDC152, ZNF467, LDLRAD4, TUBA3D, WWC1, ST8SIA4, MITF, MICU3, HGD, RIPOR2, ZNF208, PHLDB2, DHRS2, KLF9, SCML1, PPFIBP1, CD82, PDIA5, BAGE, ATP1B1, DACH1, EEA1, PDE1A, NABP1, USP53, ALDH1A1, DNAJC21, ATP8A1, CCDC57, CYP4F3, FAM13A, PDGFC, HERC3, RAB11FIP1, CPED1, FN1, CYP3A4, CCN2, COL8A1, CDKN3, CSMD3, CPB2, ZNF44, TMEM37, FBXO3, NEK2, SPARC, PPP1R1C, ALDH1L1, GHR, HNRNPDL, IGFBP5, MAP3K5, DIRAS3, ITPR2, COL21A1, RFX5, RESF1, H6PD, SAA2, ADH1B, TMT1A, DBT, PCDH10, KLF15, CAV1, GSTA1, BTD, TCTN1, HMGN5, EPHX2, PWWP3B, ARHGEF39, NEURL1B, DKK1, RWDD2A, SLC2A12, HOPX, BIRC5, NUAK1, CNN2, GASK1B, ZNF564, ETV1, CNTNAP2, SACK1D, MAGI2, SORBS1, GSTA2, MGP, CALCR, ABCD2, BCKDHB, PRKG1, PCDHB13, PCDHB10, STAU2, SLC38A4, ACADL, TMEM139, TMEM245, NKAIN2, PTCHD4, COBLL1, RHOU, SLC44A5, CENPF, TMT1B, MAP3K7CL, TRPS1, MAOA, SVIP, LIN7B, ANLN, CP, ABI3BP, PPARGC1A, APBB2, ZNF442, PLCXD3, OSBPL5, AMOTL2, ANP32E, TNFSF4, CDH10, PSMC2, TMEM170B, HNMT, PRSS23, TMEM50B, CYP3A5, MDFIC, SORL1, MAP3K2, NNT, SRSF11, MATN2, LAMP2, PTCD2, CACNB2, CHURC1, SAMD9L, KCNB1, AHNAK2, MERTK, CCNA2, CNTN1, FGFR2, SERPING1, ACSS3, DZIP3, APOB, SESN3, TNC, OLFML3, DAPK2, TUBA3E, MME, ANGPT1, PKP2, IFIT1, CHST9, TNFSF10, SLC27A2, CXCL13, ENPP4, SAA4, RBMS3, AOX1, SOX9, SULT2A1, CNST, MMP7, ADD3, SEMA3A, ANKRD28, LRG1, ADGRL3, CCN5, PLSCR4, FOLR1, SEMA3E, PIGF, CRISPLD1, RBL2, FGG, CYP4B1, NSG1, PCLO, PDZK1IP1, LAMA2, COL4A4, CAV2, ETNPPL, ENPEP, NUF2, NFYB, GATM, ASPH, NET1, ETV7, CHST11, CAVIN2, SPP1, GMPR, CCDC85A, DEPDC1B, APOBEC3B, JADE1, SOCS5, DHRS9, BCL2L13, RSRP1, IL1R2, GPM6B, IKZF2, ARRDC2, ALB, RECK, GALNT15, SEMA3B, FAM221A, MTCP1, ODF2L, RNASE4, GYG2, C4BPB, EFEMP1, KRT8, FBXO32, PPM1A, ROBO2, ALDH6A1, PPM1K, PCDHB15, PAIP2B, SEMA3D, FMO5, HLA-DRA, NDC80, CERS6, PIK3R1, MRO, CADM1, ADHFE1, ALCAM, RDH5, SELENOP, PDE4DIP, MBNL1, MAP3K8, NLGN1, SPTSSA, CSAD, SEMA3C, CFI, TTR, SLC16A7, KLHDC7A

Column: 11010_2016_2862_MOESM1_ESM.xlsx-d1_5fold--Unnamed_12; 11010_2016_2862_MOESM1_ESM.xlsx-Arkusz1-diff
Caption: Supplementary material 1 (XLSX 32272 kb)
Genes (193): SRSF11, HOGA1, PKP2, ECM2, PLCXD3, STC1, CYP3A5, CYP4B1, CIDEC, NET1, ARHGAP29, FABP4, NUDT16, VEPH1, ALDH1L1, GJA1, HMGB2, TMEM139, SELENOP, CCDC85A, HYAL1, FBXO32, TNS2, LDHD, GSTA1, PWWP3B, PLSCR4, MTMR10, FKBP5, ADHFE1, ESRRG, HNRNPDL, CNTNAP2, KCNB1, AHNAK2, SEMA3C, IL18, CERS6, KDR, IP6K3, HNMT, MITF, PPP1R16A, EMP2, PAIP2B, RHOBTB3, CALCR, JADE1, ALCAM, ALDH6A1, PIK3R1, NABP1, ITPKC, ETNK2, PEG10, ATP5MC3, TMEM37, NRXN3, RAB11FIP1, ALB, CFI, HERC3, MAOA, ANGPT1, APBB2, TMT1B, AMOTL2, FBXL3, PDE4DIP, FMO3, ACADL, BBS12, GMPR, FLRT3, PCDH18, PSMC2, DKK1, ASPH, TRMT9B, RDH5, ZNF467, ARG2, MCF2, ATP8A1, SLC40A1, ATP1B1, PIM3, EPHX2, FN1, H6PD, BCCIP, GPM6B, CACNB2, SOX9, USP2, CAV1, LIFR, GSTA2, CD82, NUAK1, CCDC152, ALDH1A1, RETREG1, SPTSSA, COL8A1, LAMP2, ADH1B, PCLO, SEMA3A, PLIN1, RECK, WWC1, CYP4F3, CDH19, SEMA3B, ZFP36L2, AOX1, PDGFC, KLF9, MLIP, RHOU, PLCL1, MAP2, AKR1B10, CUX2, ELAVL2, AASS, CCN5, TUBA3E, CXCL13, KRT19, ST3GAL6, COBLL1, CRYAB, ABCD2, CCDC69, ANKRD28, ITGB8, CPED1, SELENBP1, DDR1, SLC38A4, STAC2, ARRDC2, FAM13A, SORBS1, PRKG1, CYP3A4, BCHE, GFRA1, PDE1A, MBNL1, SPP1, MERTK, KLHL4, USP53, MRO, PPM1K, KITLG, PIP4P2, PLAC8, ADSS1, MAGI2, RIPOR2, DNAJC21, KRT8, NFYB, PPP1R3C, CCN2, TRNP1, GALNT15, PLA2G12A, CPB2, MGP, HPSE, MAP3K7CL, SMAD6, WNT5A, KIAA0040, TUBA3D, ADRA1A, TMEM144, MYLK3, PDZK1IP1, TM7SF2, PPL, FGB, CNN2, RAB17, SLC29A3, CAV2, PRRG1, KLF15
